Source: Rummagene, which extracts columns of genes from supplementary tables. Genes are given as human symbols even where the study used another organism, and not in the table's order.

Genes (614): A2ML1, ABCA1, ABCA13, ABCA6, ABCC12, ABCC4, ABCC9, ABCD2, ACAD10, ACAD9, ACAP1, ACAP3, ACP4, ADA, ADCY10, ADCYAP1R1, ADGRE1, ADGRF4, ADGRG3, AFG3L2, AFM, AFP, AHNAK, AHNAK2, AK9, AKAP9, AKR7A3, ALAS1, ALDOB, ALKBH3, AMDHD2, AMER3, ANGPTL6, ANK2, ANKLE1, ANKRD13D, ANKRD63, ANO7, ANXA13, APH1B, APLP1, AQR, ARAP1, ARHGEF25, ARIH1, ARMC8, ARMCX4, ASAP1, ATG2A, ATL3, ATM, ATP10B, ATP12A, ATP2B1, ATXN7L1, AZGP1, BCLAF3, BLOC1S1, BLTP1, BMERB1, BOD1L1, BPIFB4, BRD10, BRD4, C14orf93, C19orf18, C19orf73, C6orf118, CACNA1G, CACNA1S, CACNA2D4, CASR, CCDC126, CCDC6, CCDC9, CCNB3, CCP110, CCT8, CD27, CD53, CD79B, CD83, CDC25A, CDC73, CDH10, CDH4, CDHR2, CDK5R2, CDKN2C, CENPB, CEP192, CEP295, CEP68, CFAP46, CFAP61, CHMP2A, CHPF, CHRD, CHRM5, CHRNG, CHST5, CITED1, CLIP3, CLUH, CNGA4, CNIH2, CNOT1, CNTN3, CNTN5, COL11A1, COL5A3, COPB2, CPA4, CPSF1, CRCP, CTC1, CUL7, CUL9, CXXC4, DBH, DBP, DCAF15, DCAF5, DCSTAMP, DCTN1, DDX42, DENND1A, DGKE, DGKG, DGKZ, DHDDS, DHX8, DMXL1, DNAAF2, DNAH10, DNAH17, DNAL1, DNM1L, DOCK10, DOCK2, DOLPP1, DPM2, DST, DUOX1, DUOX2, DUSP4, DYNC1LI1, DYNC2H1, E2F4, EBF3, ECPAS, EDC3, EED, EFEMP1, EFR3A, EFR3B, EHMT2, EIF2AK1, ELFN1, ENC1, ENTREP1, EP400, EPHA6, EPS8L1, ERCC3, ESPL1, ESX1, ETV3L, ETV6, EZH1, EZH2, F2RL2, FAAP100, FAM131B, FAM13A, FAM149A, FAM193B, FAM50A, FAM91A1, FAT1, FCRL2, FHL1, FLNB, FLT1, FLVCR2, FNIP1, FRMD3, FRRS1L, FUT1, FZD6, GAB4, GABRR1, GADD45G, GALK2, GALNT17, GAMT, GAREM2, GATA5, GCFC2, GCNT1, GDF1, GEMIN5, GGCX, GGN, GGT6, GIMAP6, GIMD1, GIT1, GLA, GLUD1, GNPTAB, GON4L, GPAT2, GPR78, GPS1, GRIA3, GRIP1, GSK3B, GSR, GTF2B, GTF3A, GUCY2C, GUCY2F, GZMM, H1-7, HCN1, HDAC9, HEATR6, HEBP2, HELZ2, HEPH, HERC1, HFM1, HIRA, HOXA13, HOXD13, HPSE2, HTR3C, HYAL4, ICE1, IFT140, IFT43, INKA1, INSC, INTS12, IRAG1, ITGAD, ITGAL, ITIH2, ITIH6, ITPRIP, JDP2, JHY, JSRP1, KALRN, KANK4, KBTBD7, KCNA1, KCNT1, KHDRBS1, KIF21A, KIF26B, KLF14, KLK8, KMT2D, KMT2E, KPNA3, KRT24, KRT5, KRT8, KRTAP10-10, KRTAP19-4, LACTB2, LAMA1, LAMB1, LAMB3, LCA5, LCT, LENG1, LENG9, LHPP, LILRB3, LINGO4, LIPA, LMBRD2, LMOD1, LOXHD1, LRFN2, LRG1, LRP11, LRRC25, LRRC26, LRRC56, MACC1, MAGEE1, MAGI1, MAGI2, MALRD1, MAN2C1, MAPK14, MBD5, MBNL1, MBTPS1, MCPH1, MED1, MEGF6, MEN1, MFAP3, MFGE8, MGAT4B, MKX, MLC1, MMP17, MMP3, MON1B, MOV10L1, MPI, MROH2A, MRPL27, MS4A10, MS4A6A, MT1B, MTHFSD, MTIF2, MTOR, MUC2, MUC4, MUC6, MXRA8, MYBPH, MYCT1, MYH4, MYH7, MYOM3, NACAD, NAT14, NAV3, NBEA, NCAM2, NCK2, NDE1, NDUFA10, NEO1, NFKBIA, NFKBIZ, NKX1-2, NKX2-6, NOP14, NPAP1, NPR2, NSD2, NTAN1, NUMA1, NUP210L, NUP50, NUP88, NWD1, OBSCN, OBSL1, OC90, ODAD2, ODAD3, OGFR, OR10G9, OR10P1, OR10T2, OR13A1, OR14C36, OR2G3, OR2T8, OR51V1, OR5AC2, OR5H15, OR5W2, OTUD5, PAK1, PAPLN, PARN, PARP6, PAXIP1, PBDC1, PCDH9, PCDHA4, PCDHGA11, PCDHGA9, PCGF1, PCYOX1L, PDE5A, PDGFRA, PDLIM2, PDS5B, PER2, PGF, PHF14, PIK3C2G, PIK3R5, PIP4K2C, PIPOX, PKN3, PLA2G4F, PLA2G7, PLAAT1, PLEKHA8, PLEKHH1, PLEKHO2, PLXNB2, PNN, POFUT1, POGK, POLR1A, POLR2B, POLR3B, POLR3D, POU6F2, PPFIA1, PPFIBP2, PPM1G, PPM1M, PPP4R4, PRAM1, PRB3, PRG3, PROP1, PRPF3, PRR13, PRR14L, PRR30, PRR7, PRSS21, PTPRC, PTPRN, PTPRZ1, PUM1, PWP1, PZP, R3HDM4, RAB34, RAB6A, RAD51AP2, RALGAPB, RARG, RASGRP1, RASGRP4, RASSF1, RASSF9, RBM10, RBMXL3, REPS2, RETREG2, RETREG3, RHPN1, RIPOR3, RIPPLY1, RNF150, RNF168, RNMT, ROBO2, ROBO4, RPGRIP1L, RPL11, RRS1, RTL1, RUNX1T1, SALL2, SALL3, SALL4, SARM1, SART1, SCEL, SCLT1, SCRT1, SEC22C, SERINC5, SERPINA5, SERPINF2, SETD5, SETDB1, SIGLEC1, SIGLEC12, SIKE1, SLAMF8, SLC17A1, SLC18A1, SLC19A2, SLC22A6, SLC25A3, SLC26A3, SLC38A11, SLC38A12, SLC39A7, SLC4A2, SLC7A8, SLC7A9, SLC8A3, SLC9A3, SMARCA2, SMARCA4, SMPD2, SNRNP200, SNRPA, SORCS3, SPAG17, SPATA31E1, SPATS2, SPIDR, SPMIP2, SPSB1, SQLE, SREK1, SRP72, SRSF11, ST6GALNAC2, ST7, STAB2, STAC, STARD9, STIP1, STK11IP, STRBP, SUPT16H, SYCE1, SYDE2, SYNE1, SYNJ1, SYT13, TAF1, TAF6, TANC2, TBC1D1, TBK1, TCF7L2, TCHH, TEP1, TGFBR2, TGM2, TGM7, THBS1, THBS4, THEMIS2, TIAM1, TIMP2, TLN2, TMEM132D, TMEM164, TMEM59L, TMEM63C, TMTC2, TNFRSF1A, TNRC18, TOMM6, TONSL, TOPAZ1, TOPORS, TRHDE, TRIM55, TRIML2, TRPM3, TRPM8, TRPV2, TSBP1, TSC2, TSG101, TSPYL2, TSR3, TTC33, TTN, TUBD1, TUBGCP4, UBR4, UNC45B, UNC5C, USP21, USP24, USP31, USP51, UTP20, VEGFC, VGF, VPS13D, VWA5B2, WBP11, WDR27, WDR88, WNT7A, WWC2, XPO1, YIPF5, YJU2B, ZBED4, ZBTB7C, ZC3H3, ZDHHC16, ZFHX3, ZFX, ZMYND10, ZNF180, ZNF185, ZNF225, ZNF253, ZNF280D, ZNF316, ZNF467, ZNF469, ZNF544, ZNF549, ZNF558, ZNF585A, ZNF699, ZNF771, ZNF81, ZNF93, ZNHIT3, ZNHIT6, ZXDC
Column: Table_1.xlsx-Sheet1-GeneName
Caption: 668 nonsynonymous somatic mutations were detected, which included 636 SNVs and 32 InDels ( **Table S1**)  Click here for additional data file

Genes (10): CASR, CDC73, CDKN2C, EZH1, EZH2, FAT1, MEN1, MTOR, RASSF1, ZFX
Column: fendo-12-631680.nxml--Gene
Caption: (4/41), ZFX (3/41), CASR (3/41), EZH2 (2/41) and FAT1 (2/41) ( Figure 1B , **Table 1**)  Recurrently mutated genes and potential driver genes in parathyroid adenomasMEN1EZH1MTORZFXCASREZH2FAT1CDC73RASSF1CDKN2C

Paper: PMC8163014
